Paper: PMC8334369 (part 4 of 5)
Gene lists read by software from the paper's tables and supplementary files (Rummagene). Names were converted to human gene symbols, whatever the organism studied; row order is not kept.

Column: Table_1.xlsx-S27_Expression_correlation-Unnamed_27
Caption: with DESeq2 (ver. 1.22.2) package for R with default settings (Love et al., 2014; **Supplementary Table 1**)  Click here for additional data file
Genes (2153): ZNF713, MACO1, RPS18, TRMT10B, LYSMD4, ICE1, QTRT2, RPL19, SPOCK2, KCTD9, ZNF860, C3orf52, GCSAM, EIF3G, IFIT1, ENO1, FBXO7, GPR183, RSBN1L, FAM76A, TPM1, MRPL48, ARHGAP30, POLR1E, AQP9, FXR1, RSPRY1, AK4, LGALS3, NAA15, ZNF564, SRPK2, C5AR1, KIAA1671, CDK1, SPIN4, RAP2B, DZIP3, TNFSF13B, IFT81, ESPL1, PWWP2A, FAM151B, ZNF846, VPS13C, SLC27A1, RPL34, CMSS1, ADH5, ACYP2, DMTN, NKTR, HUNK, DBF4, SC5D, WDR76, GOLIM4, KREMEN1, RACGAP1, FANCB, AIF1L, ITGB1BP1, AFG2A, TPX2, RTN4IP1, BIRC3, ZNF141, PIGM, PPHLN1, RPS11, RPS27L, ZNF440, C2orf69, SNRNP40, CAMKMT, TTC8, ADAMTS19, TGDS, MSH2, TEAD1, DOCK5, RPS15A, CEP78, FSBP, E2F7, GLIPR2, MCM8, NDUFS5, RETREG1, ACTR3, HJURP, INTS6L, MIS18BP1, AGTPBP1, ZNF704, PFKP, CHST12, CLTA, CTSH, CNIH4, UTP20, MID1IP1, BICRAL, C3, PTK2B, SHPRH, TPST1, PARP12, MALRD1, E2F5, DNAJB4, C4orf33, JAK1, SLC16A1, UVRAG, BORA, RHOQ, GOLM2, HELB, MRPL57, MYEF2, POLK, PREX1, RPL38, CPOX, TTF2, OLA1, CEP135, FANCD2, CLEC7A, TP53BP2, CEP250, TFAP4, ADAM28, SPHK1, QSER1, CARNMT1, RPL13, BTN2A2, AHNAK2, STX2, CEP83, ZNF41, RAB29, C2orf68, CEP128, IPMK, H3C8, G3BP1, ENC1, NIBAN1, ZNF490, PPIC, ELP3, CDKAL1, HLA-G, MFGE8, ZNF585A, HSPH1, SWAP70, ZNF584, TWF2, ANKEF1, TCAIM, BIVM-ERCC5, NPHP4, FGR, DGKD, WDR19, MCTP1, SAMD4A, SORL1, GPR132, YEATS2, ANKRD13C, ZCCHC4, SOX4, SHQ1, OGN, MATCAP2, FCGR3A, ELK4, ZNF470, BCAT1, SH3PXD2B, LTA4H, ZNF383, OMD, ZMYM2, HLA-DPB1, SLF1, SNTB2, IFIT5, RPL21, CDC14B, ECE1, FCHSD2, ARHGEF19, STAU2, GOLGA8A, ZNF483, KIF3B, C18orf32, CHD1L, SMAD1, DOCK3, EIF2AK4, LFNG, SLC4A8, IFIT3, GALNT6, HDIP1, REPS2, KLF12, UTP6, FAM53B, ZCCHC7, ITGB8, L1TD1, ZBTB1, FAM185A, SP100, HMGB1, SLMAP, DENND2A, ZNF101, MIMS2, TLR2, HPS3, SLC43A3, ZNF90, CASP6, WDR70, CLNS1A, SETMAR, RARS2, SERPINA1, METTL14, NEMF, H1-5, IFT172, OXNAD1, KDM3A, ANKRD37, P4HA1, ADAM32, OSBPL1A, CCDC141, TCEAL4, WRN, TBC1D4, EIF2AK2, INTS2, TTC13, HLA-F, CCNG2, RPL23A, F8, AFMID, CCPG1, CCNI, MOB1A, SFRP1, DDHD1, ZNF257, TAGAP, ATAD5, UNG, IFI35, H4C3, ASB14, RAB12, TCERG1, HERC6, ORC2, MYCN, GTF2A2, IFI6, EDN1, SERPINE2, FRA10AC1, FER, GTF2E1, RRAD, CPAP, PLEKHF2, DEGS1, FAM13B, RTN3, BRIP1, NSD2, S100A10, GINS1, ATP11B, SMAD3, SKA3, COQ2, EPRS1, PLA2G7, TTLL11, ZBTB8A, XAGE3, SULF2, MID1, PUS10, PHACTR4, CCDC138, H2AC16, PTGES, DSTYK, LY75, SRFBP1, MPHOSPH6, AKAP5, S1PR2, PSTPIP1, SMIM20, FOXP1, UBE2E2, NUP37, JUN, EIF3E, H2AC8, ANXA2R, MICAL3, CCDC125, ST6GALNAC4, RPS7, FAIM, BLOC1S2, SMARCA1, MORF4L2, SLC15A2, PRKX, CSRP2, HAUS2, TRIM69, ZNF836, WTAP, MRE11, SASS6, L3MBTL3, TNRC6C, FHIT, ZNF367, AURKA, TNRC6B, HILPDA, UBA5, PRKAA2, PCNX1, CORO2A, FPR3, PGR, GMIP, MTO1, BLOC1S5, DNASE2, JPT1, GPALPP1, MSH5, ARSK, C9orf85, AP3B1, MAP3K1, RPS24, RPL31, SNAPC5, IFIT2, SYT8, MNDA, CCNE1, ZNF230, CD300A, PIP4K2A, ARHGAP24, NANS, RTRAF, BBS9, AXIN2, ITGA4, BID, TATDN1, SLC9B2, LYPLAL1, ATP5MK, PEG3, KNTC1, YTHDC2, EED, ACAD11, SEMA3A, SLC2A9, FGFR1OP2, RALGPS2, NUCKS1, MEMO1, VRK2, NME1-NME2, PBX3, ZMAT3, GEMIN8, TPGS2, HAUS8, NTRK2, RPS4X, CHPT1, NGLY1, USP24, RNF24, CIP2A, SKP2, FAM78A, SLAIN1, GPX1, TAP2, PRORP, ZCCHC10, RBFOX2, GAPDH, ARL13B, DNMT1, APOL6, CLCC1, CISD1, EXT1, KLF6, ORC6, ACAT1, DCBLD1, TICRR, RPS23, TYW1B, UBE3D, ZNF175, HACD4, LYRM7, LMLN, GSTCD, EPB41, SEPTIN1, MGAT3, TRIO, GCH1, FCHO2, SPRED2, CYB5A, HOMER1, EXO1, FRYL, ZNF709, TCF7L2, TACC1, CYLD, SIKE1, PTCD3, ANK1, DBT, DEPDC1, DAP3, MEFV, MYCBP, CHIC2, CEP290, SCD, RARS1, GNAI3, MTF2, MICAL2, PHB1, MELK, TXN, PPP2R5A, RPS13, LRR1, LTV1, ZNF284, UGCG, ARHGAP31, PTPN12, LSM5, DPH5, RPS6, SNURF, RPS9, CRLF3, ARMC2, CENPL, UBASH3B, SNRPD1, ROR2, SPATS2, RRAGB, IL2RB, TTC39C, CNR1, TRPC1, NUPR1, TSEN2, ASPM, IRAK2, BEST1, NUP35, RELT, CENPE, SNRNP48, PAK1IP1, SEC11A, PATJ, ENPP5, ARHGEF3, LIX1L, MTIF3, PSMB8, C2orf92, NMRK1, TMSB4X, FPGS, WASHC4, TTC14, LDHA, MAT2B, GDI2, KRABD4, CNOT8, METTL5, RPS8, FHL2, RPS27, RBM45, CNKSR3, ALDH2, SMYD4, SNF8, FKBP3, ITM2A, MPHOSPH8, ZNF680, PIWIL4, USP28, ITSN2, SLC25A19, ESCO2, CCDC8, GSTO1, METTL2A, RRP15, THG1L, KCNK6, ZNF665, OAT, PRIM1, FNBP1L, CLEC2B, MXRA7, CD24, XAGE2, H2AC14, CHRNB1, CMPK1, ANKRD28, PSMG2, SLC10A7, H2AC4, ADAP1, OAS2, CAPG, LGALS1, RPL29, CFAP70, ZNF197, SLC5A3, SLF2, BIRC2, PLXNC1, MGAT4A, ARHGDIB, ZNF430, PRPSAP2, GRB14, H4C4, GALNT4, LAT2, ERCC5, VPS13A, TRIT1, FAR1, DFFB, BSCL2, CCDC146, H2AC17, IQCB1, ZNF121, STX6, SPG11, PARP4, PELI2, CLHC1, FAS, CNTRL, SLC11A1, SLC4A1, FLVCR1, PARPBP, UGP2, PNRC1, AFAP1L1, DIXDC1, C1orf174, PYROXD1, IFT80, HADH, TM2D2, NRIP1, DBI, GYS1, MYOF, METTL4, PPM1K, PTPN13, DPYSL2, ARHGEF7, NAF1, BAZ1A, PNPT1, FLNB, PTPRC, TVP23C-CDRT4, FAM8A1, COL27A1, MTHFD1L, DEK, ARL5B, DUSP6, RPGRIP1L, APPL1, COA1, RPL26, FMNL2, ATAD2, MAP4K5, MAPDA, ZNF782, NUSAP1, MEF2A, DEPTOR, HAUS1, RPL8, RND3, PPFIBP1, RPL12, METTL21A, TRIM14, COMMD3, KLHDC1, PDK1, H1-4, DUSP11, BKGD, ACKR4, ZNF699, IFT38, CTNNB1, RPS3A, ARL4D, ZNF138, CD2AP, BAG1, LRRC75A, RASGEF1B, ACE2, IFI44L, ST8SIA4, INTU, IFT88, ANP32E, RBM17, PRR4, PRXL2C, UBA52, RPL36AL, PSMA6, PRDX5, ADAMTS1, SLC2A3, PKD1L2, SLC25A24, RABL3, IL17RA, NUAK1, VAV2, DYNC2LI1, USP18, SELENOK, FSD1L, SQOR, CHST7, CEP295, E2F2, FZD3, NEIL2, ZNF732, SPINK5, ZNF607, PPA1, ADD3, OGFRL1, CARD9, ARHGAP28, MET, MAP2K1, PTPRS, ADA2, NCBP2, H2BC11, IKBIP, ZNF577, RSRC1, TIMP3, STYX, IFIH1, PHLDA1, NHLRC3, RPL37A, GNL3, NUBPL, WDFY2, CENPI, ITGA2, TCEA3, RUFY2, TP63, ADCY9, UQCRB, ANKRD36B, MOB1B, SLC31A1, KLHL25, RASEF, CHD9, UBP1, ZMYM6, CCDC18, GRPEL2, ACAP2, CHAF1B, MTR, PPP3CA, PDE4D, CCDC180, TUBE1, ANLN, RALA, FAM217B, ZNF410, LARP6, DCAF6, SYTL3, MLLT3, CMC2, RPL17-C18orf32, SHFL, SLC35B4, UBE2L6, DCUN1D5, ETNK1, KPNA5, GPX3, FARSB, KYAT1, FUT9, CAPN2, CTIF, TMT1A, RPL24, ABR, LACTB, CAPZA1, ARRDC2, RBM6, SP110, HMMR, RBAK-RBAKDN, POLR3G, PRR11, MYO1G, NEK1, SMAP2, NTAN1, MASP1, ZBTB25, EMP3, ZWILCH, CFDP1, RILPL2, IFI27, ZDHHC9, PUS7L, CNTNAP3B, LOC102724428, RCN3, GALNT7, ASCL2, SYCP2, OAS1, GPRIN3, DMXL1, RPS29, TRIM13, RPL30, CHRNE, APAF1, BIRC7, ZNF26, AGO3, CEP112, FBXL5, ARPIN, NIPSNAP1, CPVL, RGS10, FLOT2, PPARG, ZNF395, ITPR2, KLF11, EIF3H, EPSTI1, SCRN3, DRAM1, ZNF254, POLR1C, RPL36A, TES, GPCPD1, H2BC5, PLK2, CTSV, SSH2, C12orf75, ALDH7A1, YPEL2, ZNF626, ITSN1, ZGRF1, TMEM205, RBL2, RPS19, CHEK2, NAP1L1, MPC2, CYP2J2, SLIRP, BOC, IFNAR2, H2AC15, XTBD1, STAT3, TSPYL5, ATP2C1, G2E3, KATNAL1, NUDT2, PPM1H, NAMPT, IRF8, HLTF, HLA-E, CCP110, MAP3K5, ZNF154, PPP2R5C, SCLT1, GUF1, KICS2, SSR3, LMNB1, CCDC102A, PRSS12, TET3, ESYT1, MRPL50, POMP, PPP1R12A, GEN1, TCP11L1, IFITM2, MTHFD2, POC1B, GPATCH2L, IL10RA, EVC2, RPL13A, ARHGEF39, PLAAT3, KCNAB2, FAM228B, RNF19A, FRMD4A, PTBP3, ALDH3A2, TMEM200B, TRIM38, ZNF527, NDC1, YBX1, TCIM, CNEP1R1, PRKCI, RPGR, CEP152, ASPH, RASSF5, TPI1, PDE4B, PHOSPHO1, GYPC, ZKSCAN4, ZNF69, MAFB, MRPL52, DNAAF10, SOCS3, SERPINB9, PALS2, BTF3L4, MEIS1, ODF2L, R3HDM1, RPS28, SLFN5, PSME2, IL27RA, SYDE2, GMFG, B2M, WHAMM, ZZZ3, PSTPIP2, RPL35A, PSMD14, HBA1, LRRC19, TPK1, BBOF1, ARID5A, ARRB2, NLRP1, RSAD2, DDHD2, NR4A1, HBD, TCEAL8, N4BP2L1, TMEM165, VWA8, CYP27A1, FAM111A, HELZ, KDM1B, NARS2, ZNF43, RPL9, STIM2, C1GALT1C1, SPIN3, ZNF616, KIFAP3, PCNX4, SHOC1, RGS1, ITGA6, ZNF286A, HSPD1, MTERF3, ZUP1, PHF14, CPEB2, MRPL39, SNRNP35, CEP70, SNCA, PLEKHO1, SOX7, SLC2A13, WDR44, ARHGAP19, CYFIP2, ANXA2, TGS1, NLRP3, KMT2E, BUB1B, BUB1, LIMA1, EDIL3, EVI2A, ADRA2C, ZFP30, IL1R2, MR1, PRDX2, MGAT2, GPX8, PMEPA1, TPMT, IKZF1, ZNF431, INPP4A, COX6B1, ALDH1B1, FPR2, RUFY3, DDX52, ATP5MG, MAP4K4, TIPIN, NLRC3, RPL36, ROCK2, ZNF233, POLR1F, TMEM67, TRMT112, SPAG1, EEPD1, SAAL1, ASPN, TATDN3, CBFB, TBC1D12, FCF1, STK4, HSPA4L, GTF2H3, H2AC20, IBTK, RASSF3, CCNA2, SANBR, KCNRG, TMEM70, LILRB3, NKRF, OTULINL, PCYOX1, ALAS2, SLC25A14, NDUFB3, MRPS28, CLIC2, BACH2, CCNB1IP1, UQCRH, DDAH1, KIF3C, GOLGA8B, GALNT3, PLD1, MIMS1, DDX50, SDF2L1, HINT1, PEX13, ZW10, ZSCAN2, SARNP, FGGY, PCGF5, GTF3A, PRH1, SLC51A, MIA2, GBP5, PPIA, MFN1, MTHFD2L, EFNB1, MPDZ, H4C8, FBXW7, CILP, RASGRF2, SRSF7, ARL6, CD83, ARLN, MTERF1, NPM3, LPAR6, MBP, ZNF267, ETS2, LIN54, KCNK12, CBR4, BTN3A1, CCDC14, GDPD3, UFSP2, ZNF331, SSBP1, SYNE3, ERO1A, SLC39A10, PLEKHA5, PHOSPHO2, S100A6, WDR47, SERPINB1, CCNYL1, LRP2BP, LARS1, DMTF1, HDGFL3, LBR, CCDC107, MRPL17, CAPZA2, SNAPC3, LBH, CDV3, CD9, EXTL2, CELF2, CC2D2A, ZNF443, TRPS1, ZNF451, CLU, RAB8B, PDCD1LG2, GRB2, RNASE6, MBOAT2, NLRC4, DENND3, OAS3, AQP1, TMEM45A, KIF4A, PAPSS1, NFU1, CDR2, MIER1, RFX3, CCDC150, RHBDD1, CSNK1G1, CD82, PIGB, RPL17, KATNA1, GLS, C1S, FANCM, OCIAD1, CEP192, ACADM, GAREM1, TEX9, TSNAX, MARK1, BST2, ZSCAN21, CDC123, SRD5A1, GAS1, RAP1A, CHST15, RPL7, TRIM22, PPP1R3G, WDHD1, TAS2R19, ESR1, PIK3C3, SRGAP1, GREB1L, ZNF724, SLC25A40, MTHFD1, NBN, PANK2, PPIL1, ZNF675, ZNF708, DZIP1, ARPC2, TRIM59, CCDC7, PPP1R3C, TLE6, COX5A, OBI1, SYT11, NDC80, CGN, THOC1, DDX55, SUGT1, NCAPG, QPCTL, WWOX, PRG2, HAUS4, MRPS18C, FOXN3, CLEC2D, PCCA, ZBTB33, H3C10, MNAT1, SYTL4, C1QBP, BIRC5, CXCR4, CARD10, SF3B5, TNC, IGFBP4, ARID4A, RRP1B, SMYD3, CMPK2, VEPH1, C1orf21, TFB1M, COL12A1, UTRN, GCNT2, ISG15, PTPRE, MPHOSPH9, ABCA12, HERC4, NSL1, FTH1, CYRIB, JAML, BCL10, TAF12, LILRA6, CCDC82, GMPR, SNRPD2, PKN2, PRKAB2, UGGT2, LIMS1, ATL3, FGL2, ZFP14, ADORA2B, APBB1IP, KIF21B, CNTNAP3, GPR176, SLC2A10, USP31, RPS20, RAD51AP1, PRIM2, MACIR, MAP3K20, LAMC2, MCM10, SMAD5, TMX3, BRCA2, ZFP36L1, BIN2, ZNF639, ATXN1, DNAJC1, SHCBP1, KIF23, LXN, BLM, PDIA4, NEMP2, H2AC7, CDC27, IFITM1, GCA, ATP5F1C, C1QC, CKAP2, ABHD6, PGPEP1, SELENOW, IMPA1, PHF21A, PRUNE2, ARPC3, FOSL2, MARK3, ALG8, POLE2, NUDT15, DNAJB6, CEP76, TBC1D31, PDCL, MEGF9, CEP120, BACH1, ANKRD26, CAMTA1, TRIP4, CDKN1B, CEP43, CEP162, CTSS, TSN, GIMAP4, PHF20, TBC1D24, PIM2, PTPDC1, SH3D19, KIF7, RTKN2, PKN1, ATXN10, HELZ2, CDC42EP3, YWHAH, VMP1, SGK3, SENP7, DNA2, SLC35D2, ZNF37A, HCAR1, ZNF799, EEF1AKMT3, H2BC13, SHTN1, CBX2, DENND4A, ACOT9, VLDLR, FADS1, ECM2, WWC2, FBXO16, PRIMPOL, SLC30A4, TMEM154, NPHP3, ALG13, IL13RA1, POLH, PIK3CD, FAM117B, DMXL2, RABEPK, BNIP3L, HLA-DRB5, NCK1, HAT1, SLC25A15, APOL3, TARS3, PHGDH, GMNN, SAMD9L, NFKB1, LRRC8B, ZNF696, TGFB2, ART4, ATG10, ZC3HAV1, HEMGN, HLX, ESYT3, FARP1, CXCR6, PLAUR, CEP89, ZNF615, MARCHF2, SERPINB6, H2AC11, ICA1L, PARP9, PTBP2, MVB12A, PGM2L1, RPP30, TMEM50B, LPP, CRIPT, SLC25A37, PFDN5, ZNF714, CDCA8, HELLS, VPS8, DCP1B, UBE2E1, USP48, NFAM1, PRKD3, FAM177A1, HIKESHI, DCTD, TOMM22, SMCHD1, IFT74, RPS27A, KIAA1217, PPP1R21, FRRS1, GSAP, EPB42, RASSF2, RAD54B, ABI3BP, SAMM50, FANCL, NOSTRIN, MSI2, NEK5, RPL7A, BARD1, TYMP, MRPL51, PTCD2, GNPDA2, CGAS, IFNGR2, CCDC88A, HSBP1, COX16, DGKH, ZNF66, XAF1, THYN1, UHRF2, KARS1, RIGI, RMI2, FLT1, ME2, CEP63, CEP164, BRCA1, ZNF700, ACTR5, CYB5R2, TMX1, RNF138, DFFA, MTPAP, AMZ1, RNASET2, ELOVL5, LDLRAD2, HABP4, ALG10B, RGS16, SEC61G, VPS13B, RB1, LCORL, PITPNC1, GALNT2, SOX17, SEH1L, PSMB9, MAP2K6, VNN2, HSBP1L1, PSME4, ITGAL, GJA9, ZNF529, ZNF85, SDAD1, DCUN1D3, H2AZ1, ANAPC1, PTGR2, OST4, PLAT, LRRK2, EXOC4, TUT4, PLK4, SYNE1, EVC, H3C11, RAB30, ATP8B1, CDK17, ZBTB9, DDX43, ZNF273, SMC4, AKNA, SNX5, CCDC88C, ORC5, VRK1, CCDC191, C9orf78, NDUFAF7, CCNF, ASCC1, ELOC, KIF14, MME, LRRC70, ZNF445, SLC12A8, TSR2, NEK3, MBNL1, SH3GLB1, TUBB6, SP4, UBXN8, MTDH, MRPS5, PHKB, VANGL1, CACNB2, SLC25A42, TTC19, COX7C, HMGB2, SPSB1, SNX25, C4orf46, SLC1A3, TUBGCP5, ADCY10, RAPGEF6, TUBB2A, SCAI, JADE1, INIP, KDELR3, NPM1, CCNB2, TLDC2, RNF113A, ZMYM5, ZC3HAV1L, RLIM, EXOC1, RAP1GDS1, SLC35E3, XK, ZNF619, ZNF516, PRTG, JPT2, PHF11, SMC6, C11orf65, PPARA, SRD5A3, LSM8, GPATCH11, UBB, CISD2, ETV6, AHI1, CACYBP, MRC2, SLC38A9, TRMT11, SESTD1, ADAM8, RRM2B, NONO, HK2, NAV3, NCKAP5, ANAPC4, H2BC15, FOXO1, ZNF674, SPICE1, H4C13, KIF18A, H4C6, ZFAND4, PLSCR1, SPTLC2, ERGIC1, CCDC71L, PDK3, TNFRSF10D, ZNF736, RFX7, DNAAF9, PRSS48, DDIT4, OVCH2, CCDC88B, PSIP1, H2BC8, UBAP2, GPSM2, MDN1, HERC3, DENND6A, GNB5, VKORC1, AGGF1, MMS22L, CHST2, PFKFB3, PADI2, TET1, ATP5PD, ARL15, SCHIP1, TMOD3, ACSM3, TUBB1, NSUN6, TAP1, CDCA2, TCTN1, AK6, GARNL3, RPS10-NUDT3, CTNNAL1, SASH1, PGD, JAM2, TCEAL9, MGMT, LRRC40, KLHL6, INPP4B, ITPR3, ZNF791, WIPF1, FBXL4, ADAMTS4, PPA2, ELF2, GABBR1, HOMER3, NAB1, STXBP5, SAMSN1, STC2, TMPO, AREG, CDC40, OGFOD1, ZNF841, GCNT1, ATE1, ANAPC16, SUPV3L1, LCLAT1, HSD11B1, ZNF573, PHTF1, OLR1, DTD2, SSH1, CSNK1G3, LDLR, PLOD2, ATR, KIT, PUS7, KIF2C, TDRD7, EEF2K, LEPROTL1, OPTN, EZH2, SLC4A7, CCHCR1, LMO4, EFCAB11, H4C2, CDC42SE2, SELL, CITED2, ENAH, ABHD2, FKBP14, NOC3L, LYZ, TRIM71, MRPL13, SRPRB, EVI2B, CFAP44, METTL2B, RPS14, UGDH, PLEKHH2, HCLS1, MMP19, ZNF280D, ATP5PO, EEF1AKMT2, MRPS33, TTLL5, TDP1, YWHAQ, CAAP1, RFC4, IL15RA, TMOD2, PON2, ATRX, GTPBP2, HLA-DPA1, POLA1, PSMD12, OSGIN2, COA8, LOX, UBL3, EEF1E1, IL15, SPC24, PDGFA, JDP2, CENPN, NPAS3, METTL8, CEP57, CAV2, PSMA2, SMAD9, ATP13A3, DTL, RP2, RGS2, STIL, POLB, B3GNT7, DCUN1D4, MITD1, PAICS, MRPS6, GNPTAB, NUMB, AXL, ADSS2, NME1, ATP5F1E, DPM1, KIF1B, ZNF44, CIT, CENPK, CNPY4, SMIM14, SRGN, B3GALNT2, UBR2, KIF20B, MAD2L1, HBA2, MCEE, CNOT10, MSR1, SELENOH, TTC1, RNF168, ISY1, VAMP5, ATP2B1, TM2D1, MRPL11, CNPY3, EGLN3, CCNB1, DZIP1L, NSMCE2, PTMA, MX1, PPP2R3C, GIMAP1-GIMAP5, HSD17B7, DLX6, GPC4, BRI3BP, TOMM7, CMTM3, ADAM9, NCOA7, PARVG, KIAA1958, SUV39H2, CRYBG3, RPL11, PEBP1, RPS6KA3, CASP7, FABP4, EIF4E3, SETDB2, RPAP3, RBM41, LRRFIP1, ENPEP, KDM1A, RAD51, EHBP1, HNRNPU, PDS5B, ARHGAP22, FN3K, C17orf107, ROCK1, FANCI, SNX3, RPL37, H2AC12, BLOC1S6, TRAF3IP3, UIMC1, PSMB10, STAT2, HBG1, SFT2D2, DIAPH3, TMA16, SPECC1, PSMA5, GMDS, LY75-CD302, ESF1, PROSER2, FAM174B, PAGE4, RNASEH2B, EMILIN2, KIAA0586, LHFPL6, GIT2, FMN1, RPS12, SDCCAG8, PLAC8, SSB, TXNL4B, NOP10, RESF1, GTF2E2, CGRRF1, HBB, POLQ, OSBPL10, SACK1B, TOP1MT, RPS17, PDE4A, SLC35G2, ATM, PTPN4, NFKBID, OSBPL9, CSPP1, CHRM3, WDR75, TTC21B, CAMK2D, GTF2I, DTNA, NIPAL2, SEMA5A, ST3GAL5, ALKBH8, SLC15A4, BTN3A2, RNF144B, REL, DST, BTBD1, NOP58, FTL, PUM3, GPRC5B, TOPBP1, CAB39L, CENPU, PRPS1, SF3B6, MYO6, VPS36, SPIDR, EIF3M, NPR3, TVP23C, METTL15, C1R, ECT2, PMS1, PRDX4, SNX14, ID2, PLAAT4, PARP8, PCNX2, TNIK, KIF15, GIMAP1, TAC3, IFT43, CWF19L1, HBG2, LY6E, CP, ZKSCAN1, ITGAX, TUBD1, CWF19L2, TIMM10, MDFIC, SYNJ2BP, DDX10, PARP14, TTN, RFC1, RPS25, LRRC8D, DCK, MCTS1, GPR37, PLXDC2, C5orf63, RPS21, CAMK1, INAVA, SNRPE, RPS10, RPA3, KIF11, ZSWIM7, GPR146, PIK3R5, INVS, KBTBD3, H2BC7, HSPE1, IGF2, AFAP1, CDCA4, RPL18, DIS3L, TIA1, ARHGAP25, ZNF337, CERK, ZNF493, NOCT, SATB1, CHEK1, ZMYM1, E2F3, TMSB10, DECR1, KLHL15, KIAA0513, CAMLG, H3C12, BIVM, SACS, TMEM97, ACSL1, GNA12, ACACB, NAA16, MYO7B, ERH, HAND2, MRPS10, SEPTIN7, CIITA, SINHCAF, XRCC4, EGLN1, FBXW2, KMT2A, ZCCHC8, PTPRM, URI1, MAX, KANTR, R3HDM4, CXorf38, TTC27, HSD17B11, YOD1, DOCK4, OSBPL8, ZNF823, PLCL1, MVD, TOP2A, DTD1, NACA, AP1S2, BBS2, CCDC40, SCAMP1, CENPF, NME2, ZNF221, FANK1, PPIL3, USP32, TNFAIP2, IFI44, RNF32, SNRPN, HEXB, TTK, CDK6, PRDM1, H3C4, POLG2, SLC9A7, PGAP1, KRABD5, CADPS2, XYLB, TXNDC16, VOPP1, H1-3, NFE2L3, LIAS, CAPN3, TMEM170B, LEO1, FCN1, CCN2, HLA-DRA, WDR3, CNTLN, TMTC4, SFMBT2, GLMN, PI4K2B, H2BC10, ZIM2, LPCAT2, FN1, ETAA1, TTC39B, PTGER4, RPL23, DARS1, ZNF124, SYTL1, MX2, NEIL3, FIGNL1, GK, PLEKHA2, NXPE3, DNAI4, TRDMT1, MTRF1, ZEB1, GLIPR1, ASAP2, MCAT, FAM216A, SOAT1, CBL, TIPARP, TLN2, NMI, KTN1, ATP5MC2, H2BC6, RASA2, DHRS7, RPL35, TMEM91, MPZL1, JARID2, REV1, DNAL1, NMNAT1, THEMIS2, EGR1, RACK1, ARHGAP15, FNBP1, SIPA1L2, LRRD1, ACSF3, COL4A5, FN3KRP, PRPSAP1, GPRC5A, PPFIBP2, TAF15, ATF2, HEATR5B, ADGRE2, RIC8B, SMURF2, PYCR1, DPY19L1, RBM38, DDX60L, FAM184A, ODF2, IKBKE, PIAS2, ARHGAP10, PPP2R2A, GALM, IRF9, VPS29, SNAPC1, H2BC9, DLGAP5, MTBP, SAMD9, RPL14, VEGFA, APOBEC3G, ZNF506, H2BC17, NT5C3A, HERC5, MYO5A, CIMAP1B, ABHD17B, PRDM5, TYW5, TNFSF10, IER3, FBXO5, GLIS3, CEP55, POLD3, RPE, KNL1, TENT5C, RPS6KA1
